Gene lists read by software from the paper's tables and supplementary files (Rummagene). Names were converted to human gene symbols, whatever the organism studied; row order is not kept.

Genes (11): PPM1B, ATP6V0A1, NACA, FEN1, TTC38, MMAA, RTCA, UBE2K, TBL3, SPEN, GSTZ1
Column: mmc2.xlsx-Table_S5-Unnamed_3
Caption: Supplementary material 2

Genes (11): XPO1, MED25, RELCH, WDR45, ASZ1, SSH1, SCAP, PRMT1, AQP4, TCEA2, AJAP1
Column: mmc2.xlsx-Table_S5-Unnamed_5
Caption: Supplementary material 2

Genes (8): PRDX1, XPO1, POLR3F, TPMT, SLC25A10, CBR1, ATRX, AQP3
Column: mmc2.xlsx-Table_S5-Unnamed_11
Caption: Supplementary material 2

Genes (15): TNXB, HPGDS, CBR1, PPCS, SQOR, VPS35, PRDX3, STAM, PRDX1, PIR, TPMT, ETHE1, PPARGC1B, BTAF1, AIFM3
Column: mmc2.xlsx-Table_S5-Unnamed_13
Caption: Supplementary material 2

Genes (23): GSTO1, CHIT1, SRCAP, FAT3, ACSL5, MGA, ACSL4, PPARGC1B, CROCC, APOD, UNG, PELP1, PLAC8, EPDR1, FABP7, MOXD1, STRC, CTU2, FBXO25, EPHA1, FAT4, LYPD2, PXDN
Column: mmc2.xlsx-Table_S5-Unnamed_27
Caption: Supplementary material 2

Genes (62): CA4, SPR, PRDX2, TENM4, AQP4, PDLIM7, HEXB, FABP7, MYH7B, BBOX1, APOD, HSPB1, HSPA5, CYP3A4, SLURP1, SLC6A5, OSBPL8, FRRS1L, MYH7, HIGD1A, VWA3B, CA2, WWOX, ELOVL4, SCN2A, NPC2, ETHE1, SMTN, CTSF, CA14, SLC2A1, LAMA1, BCHE, CTSB, MAP2, RAD54L, TCF4, DNAL4, ABCB1, PDLIM1, PTPRD, CREB3L1, HSPA8, DYNLT1, MFSD2A, LGMN, CTSV, SLC39A14, NOTCH2, LMNB2, CRYAB, RHBDF1, NINJ1, SOX2, MEIS2, M6PR, PPEF2, CTSD, EPHB2, VPS35, ALDH2, GFAP
Column: mmc2.xlsx-Table_S6-Symbol
Caption: Supplementary material 2

Paper: PMC8824532
